Paper: PMC7580234
Source: Rummagene, which extracts columns of genes from supplementary tables. Genes are given as human symbols even where the study used another organism, and not in the table's order.

Column: main.nxml--Marker
Caption: Make surface antibody master mixes, diluting in CyFACS (Tables 3 and **4**)  Innate Mass Cytometry PanelSurface Master MixCD19CD3CD15CD4CD8aCD11cPD-L1CD25CD86ICOSTCRgdTCR Va7.2CD163PD-1NKG2DCD33NKp30CD14Galectin-9TIGITLAG3CD11bCD68PD-L2CD123HLA-DRCD56CD16Intracellular Master MixIFNyIL-10Ki-67CTLA-4Granzyme B
Genes (19): CD163, KLRK1, IL3RA, IL10, ICOS, TIGIT, CD86, LAG3, NCAM1, PDCD1LG2, CD68, CD14, NCR3, CD4, CD274, CTLA4, FUT4, CD19, CD33
